Paper: PMC6562827
Source: Rummagene, which extracts columns of genes from supplementary tables. Genes are given as human symbols even where the study used another organism, and not in the table's order.

Column: cancers-11-00728.nxml--Gene
Caption: coding sequence of FOXA2 in each clone were detected by PCR (Figure S1A). See **Table 1**  Oligonucleotides used in this studyAFPALBAPOA1APOA2DNMT3BDPPA3EOMESFOXA2GALGAPDHGDF3ID1ID3LEFTY1LIN28ANANOGNODALOCT3/4PRAMEPRDM1PRDM14SOX17TFAP2CFOXA2 genotyping 1FOXA2 genotyping 2FOXA2 genotyping 3FOXA2 guideRNA1FOXA2 guideRNA2FOXA2 guideRNA3
Genes (22): PRAME GDF3 DPPA3 TFAP2C NODAL FOXA2 APOA2 SOX17 PRDM1 AFP NANOG ID3 DNMT3B GAPDH GAL APOA1 LIN28A ID1 LEFTY1 ALB PRDM14 EOMES
